Gene lists read by software from the paper's tables and supplementary files (Rummagene). Names were converted to human gene symbols, whatever the organism studied; row order is not kept.

Genes (7): BNIP3L, CCNA2, CCNB1, CDK2, CDK4, GAPDH, TP53BP2
Column: ol-16-04-4343.nxml--Unnamed_0
Caption: to our previous studies (13,16,17). All primer sequences used for RT-qPCR are presented in **Table II**  Primer sequences for reverse transcription-quantitative polymerase chain reactionGeneCDK2CDK4CCNA2CCNB1DR4FasTP53BP2BNIP3LGAPDH

Paper: PMC6126349
